Paper: PMC5628936
Source: Rummagene, which extracts columns of genes from supplementary tables. Genes are given as human symbols even where the study used another organism, and not in the table's order.

Column: pgen.1007001.s020.xlsx-S19_Table-Gene
Caption: extended MRA. Recurrent breakpoints affecting four or more patients were identified in 153 genes (**S14 Table**)  Structural rearrangements in regions of deletion involving genes found to be in or close to minimal regions of alteration.(XLSX)  Click here for additional data file
Genes (948): R3HCC1, RNF24, MGAT5, PRPF6, CDK7, TNIP3, KCNG2, BDKRB1, VPS9D1, CAGE1, ACSF3, ELF5, SMG9, SH3BGR, C11orf91, OSM, AFG2A, FZD10, FUBP1, ZNF254, ESF1, ULK1, ETHE1, FNDC11, GFRA4, PLCB4, FLRT2, TCP11L1, PTPRA, DIPK1C, GPS2, WNT7B, SLC14A2, CDT1, CHRNB1, PUS1, NKX3-1, NPBWR2, ZNF575, MCOLN3, UNC79, RIOK1, SIRPD, CDH4, RBBP8NL, ASB15, PSMA7, SPEM2, ADAM28, NNMT, BBS12, SLC35A1, OCLN, SLC52A3, SPATA2L, SPATA7, FAM110A, CDYL2, LRRC63, NXPE2, NOP56, CNDP2, GALNT9, AGA, BTBD3, PI4K2B, MOAP1, IFI27L2, XRCC1, OGFR, LY86, SPIRE2, PDYN, EWSR1, PTGFR, PTCD2, CFAP206, TNPO1, PRDM5, IRGQ, PSTPIP2, ZNF469, AK5, MGME1, PSMC1, PSG9, OXT, APOLD1, ATXN7L3, SLC23A2, APRT, SERPINA11, NRSN2, ZNF726, GMEB2, SERPINA9, C6orf118, CELSR1, ZNF428, RRBP1, MTMR3, ZC3H18, ZNF407, PITPNB, KLHDC4, PIK3R1, GALC, ATG2B, YES1, POLR3F, REXO2, TNFSF13, GPR68, SLC22A31, TRIM44, NAIP, ASB5, CD44, EMILIN2, CYB5A, ABHD16B, CD59, ZNF276, CCDC157, ZNRF3, CLEC10A, ERICH6B, CERK, CHGB, PABPN1L, RFPL1, STK35, DYNLRB2, ZNF681, TSHR, MVD, RDH12, PCED1A, HAO1, SMCHD1, TRPC3, ZNF512B, DNAAF1, RAB3GAP1, FLRT3, SIGLEC1, AKIRIN2, CADM1, RARS2, SENP3, TMUB2, WWOX, KCTD4, TNFSF12-TNFSF13, SIRAL2, ZNF280D, YBX2, SLC17A9, ZNF227, DEFB125, SIGLEC15, GPR65, SOX18, KIAA1549L, ZZZ3, TCF25, ELP4, ERG, ZCCHC4, OTUB2, NDNF, TASP1, WT1, ANGPT4, PRIMA1, NXPE4, GATA5, SEC23B, SMIM20, KCNG4, SDCBP2, BANF2, SEL1L2, GRAMD4, UBOX5, ZRANB3, GSC, ENOSF1, DLG4, PPARA, ZMAT5, EIF3M, NAA38, PTPN21, DNAI3, GTF2F2, TRAPPC1, CHD3, C20orf141, ADAD2, SERPINA6, HSCB, ITPK1, MN1, MAP3K21, NXPE1, SEPSECS, TFIP11, SPEM1, RBCK1, EML5, SLC34A2, ATMIN, TPT1, LPIN2, DARS1, DDX24, DEFB126, RHOBTB2, RASSF2, MTG2, CCDC171, SSR1, FCHO2, PAPOLA, CHGA, ZBTB46, TGM6, USP33, EFNB3, GPCPD1, ZNF155, DNAH2, BDKRB2, TCFL5, PDE5A, IL17C, SIRPB2, FOXL1, TOMM20, SERPINA4, AQP9, MARVELD2, CGA, ENTPD4, CSTF3, MBP, CLDN7, GGPS1, AK7, ZNF225, HIPK3, COX8C, ADGRD1, GNG5, MCM6, BMP2, SMIM21, DNAJC5, CLEC3A, ZNF404, C18orf63, CCDC88C, DSP, WDR17, HRH3, ST6GALNAC3, ZNF224, SLC1A2, LYSET, TNFSF12, HORMAD2, THSD7B, ZNF343, ZNF576, KCTD11, ST8SIA4, IRF2BP2, DGLUCY, CDH13, IL2, SFSWAP, ESD, SRMS, MRPS26, DRC4, PCNA, DEFB132, TMEM171, ELP5, RUNDC3A, RPSA2, BLOC1S5, RPS21, ADRA1D, RREB1, PCMTD2, SMIM43, GABARAP, SERF1A, RBM34, ATOH1, PLCB1, SSX2IP, ISM1, CALM1, MYT1, FANCA, LYPD1, TMC2, DDAH1, CA5A, GAN, MX1, NTPCR, KCNN4, RBBP9, ADAMTS18, ADAM29, DEFB127, DNAJB4, TMEM132D, SPAM1, SLC4A11, DDX51, LYPD3, BORCS5, FERMT1, SRRM5, FAM171A2, PHLDB3, SERPINA3, OSGIN1, NID1, UPK3A, RPL13, EEF1E1, PIWIL1, HPS4, SYCP2, SYCE1L, RBM7, ANAPC4, PDE10A, NTSR1, BTF3, ORC3, HTR3A, PHF23, CDH15, BBS7, TNFRSF6B, SMOX, LOXL2, GSKIP, GTSE1, TTLL7, SERPINA12, PDHX, TUBB3, EFCAB11, ASGR2, NUDT6, KDM6B, MAF, GTF2A1, CNTNAP4, SHBG, MYL12B, TPST2, MPDZ, CLMB, SYDE2, WFDC1, TTC39B, OSBPL2, GNRH2, PRND, ADGRL2, GSE1, SRRD, MCOLN2, TRIB3, TRMT6, BFSP1, ATXN3, RCN1, ASB16, HTR2A, BRWD1, ZNF366, ITGA2B, C6orf163, CIBAR2, TRAPPC2L, CCDC117, CENPH, OVOL2, RYBP, CLDN25, TBXT, CDKN1B, PPP4R4, IFI44L, G6PC3, MON1B, LSM14B, METTL4, GUCY2D, RBFA, RPS6KA5, BIRC7, SHLD1, PLCG2, PSG2, LZTS3, CCNA2, CSNK2A1, COA6, MBTPS1, ZNF133, RAN, IRGC, IMMP1L, ZNF675, POLR2A, NCKAP5, CGNL1, SLC35F3, PKDREJ, GALR1, SF3A1, C11orf71, HSBP1, P2RX2, CABLES2, SLC14A1, CLMN, IFI44, IFI27L1, GCOM1, ZNF292, ZNF283, ADNP2, TCEA2, ZNF778, CPXM1, SLC35G6, GRID2, SS18L1, DNAAF9, CHMP1A, ZNF234, PIEZO1, CNDP1, SYNE3, TRIP11, DNASE2B, MAP3K19, SLC2A4RG, CEP128, CCDC125, LGMN, KCNK13, ETS2, ADAMDEC1, COL20A1, CYBA, FBXO3, ZC3H14, CTU2, EHF, SMARCAD1, COMMD9, MRGBP, CHD1, EIF5A, PLAUR, NUFIP1, EMC8, AP5S1, MMP17, ARFRP1, CAPRIN1, ZNF222, GPM6A, TSC22D1, SCRT2, TTC28, GTF2H2, RIN3, GIPC2, PSMG1, DZANK1, PTK6, EP400, SNRPB, GPATCH8, F13A1, SNPH, C20orf96, TMEM239, MTHFSD, PCSK2, SMN2, B3GALNT2, CATSPERB, TPD52L2, PRDM7, PANK2, KCNK10, ADAD1, SLX4IP, USP14, BLTP1, TCF12, COTL1, ITPA, NRDE2, KIAA0930, ATP2C2, CXCR4, ASB2, NKAIN4, SETBP1, COLEC12, TXNL4A, GTF2H2C, TRMU, FJX1, FXR2, FBXO15, MAVS, NEXN, CRYBB1, FBLN1, HYAL4, SLC25A30, TSHZ1, SLC25A37, BCL10, ZGPAT, SDIM1, SNX5, NDC80, THOC5, PIGK, GCSH, PARD6G, GPALPP1, MLYCD, TEX101, XBP1, POT1, LRRN4, TMEM230, PSG5, SPATA4, SAT2, CPSF2, CARTPT, ASGR1, HELZ2, GPR137B, TARBP1, KCNQ2, SAMD10, SPG7, LAMP5, TMEM88, RPF1, HPGDS, PTEN, GPR19, TAF1C, RNF166, APIP, MUC8, GON7, CAT, CMIP, ZNF236, SOX12, FAM181A, USP28, TMEM256, ARID4B, C16orf46, SPACA1, SEL1L, GPR39, C14orf132, HSDL1, DNAJC24, MAP1B, FOXC2, KCNAB3, PRRG4, SERPINA1, ZNF221, CER1, SLC2A4, ZFPM1, TMEM74B, CENPN, MAD2L1, CMC2, NDUFA5, EEF1A2, KLHL36, ZNF516, TBCE, CHMP7, ADGRL4, ADISSP, FBXO31, PPDPF, KIF16B, DEPDC7, TNFRSF10B, TTC8, SMIM8, BTBD7, MIGA1, PRKACB, UBTF, SRXN1, C1orf52, TMPRSS5, WRAP53, RUBCNL, NFIB, DICER1, HSD17B2, ZNF284, ZBTB4, FGF11, TMPRSS2, GET1, CPB2, FOXD1, NDUFAF5, CBLN2, TNK1, TBC1D19, TNFRSF10D, GALNS, COG3, NETO1, ALDH1A2, SLCO4A1, HSBP1L1, LMO2, CDPF1, SPTLC3, MEAK7, SIRPG, ATXN10, MPC1, CNTROB, PCNX2, ANXA5, TGIF1, SLC4A1, DDRGK1, DVL2, FGF2, CRISPLD2, IFI27, NSFL1C, HTR3B, LCT, ZCCHC3, TTC38, SFT2D1, ANKRD11, CRLS1, CREBL2, ATP9B, WASL, SERPINA5, ZW10, RAD21L1, TCL1A, C20orf202, ARFGAP1, CYB5D1, KIAA0513, GOLGA5, CTDP1, SNAP25, TXNDC5, BHLHE23, CADM4, R3HDM1, LMOD2, SLC30A5, TNFRSF10C, RHBDD3, EDARADD, HSPA12B, DUSP16, MYOM1, PEBP4, ASCC2, USP10, FBRSL1, ABTB2, TBC1D22A, RGMB, SPATA33, NEURL4, CCNB1, CBY2, SERF1B, ZNF223, IDH3B, UCKL1, FOXN3, TDP1, QSER1, PPP4R3A, CLUL1, RGS19, QRFPR, SPCS3, DTD1, KGD4, PSMF1, LPAR3, BDP1, PRNP, ZNF45, BMP6, EBF4, SPEF1, TIMM21, SLC38A8, TBC1D20, CDS2, TMEM174, MCCC2, RASL10A, LCP1, LIF, ZDHHC7, OTOR, JPH3, LIPC, PRR5L, CHRNA4, RDH11, GRN, SIRPB1, OPRL1, FBLN5, RIMBP2, PAX6, GID8, GRK3, FREM1, ZDHHC21, LRCH1, JAG1, PSIP1, NUDT7, SMC1B, TBC1D10A, LYST, TCL1B, CPNE7, TYMS, TMEM102, MPHOSPH6, PTGR3, DBNDD1, CASTOR1, ADCYAP1, DIDO1, ZBTB16, ZFYVE26, RSPO4, GNG4, CCKAR, ZC3H13, MCM8, CHEK2, DEF8, LYPD5, MAP10, NDUFB1, ANKRA2, LDLRAD3, SLC66A2, THOC1, TNFRSF10A, FASTKD5, CTBS, FAM217B, SERPINA10, GJB7, ADAM7, NEIL3, BANP, NAT10, VPS16, PRR18, NKX2-6, STON2, TMEM163, TCF15, CENPB, ASPHD2, EXOSC9, VEGFC, STX2, NFATC1, SLC24A4, IQUB, NECAB2, TMEM229A, PHACTR3, HMGN1, SOX15, SEZ6L, SLC25A39, HROB, CCNT2, PINLYP, SIAH3, ZCCHC14, UBXN4, YTHDF1, VTI1B, SNRPB2, FOXF1, MYL12A, C16orf95, RAD17, DCDC1, PDLIM5, PAK5, PSG4, TAF4, AVP, SNAPC3, PAMR1, LCA5L, NF2, GINS2, TP53, DPEP1, TGM3, RTEL1, SEL1L3, SALL3, RIBC2, LAMA5, PROKR2, CABP7, MPDU1, POLE, DLGAP1, ATP1B2, CCDC73, ACMSD, RPS6KA2, MKKS, NIPSNAP1, TAF9, EIF4A1, ERO1B, ACAP1, LKAAEAR1, RBPJ, SPRY1, CDC25B, MAP1LC3B, SAMD13, IL21, FAM174A, CETN1, KREMEN1, MYO18B, EPG5, SMN1, PPP1R3D, COX4I1, C22orf31, SDR42E1, IRF8, CTDNEP1, MC1R, SNRNP48, UBR7, DEFB129, EMID1, GPR37, ZNF226, CBFA2T3, ACADVL, ADRM1, STMN3, STC1, HTR1E, FKBP1A, MRPS27, SLC7A5, NUP50, ZNF230, ATRN, BCO1, CDH26, RAD51B, ANKEF1, TMEM95, KCNK1, PET117, TTC7B, GLRX5, NOC4L, AP1B1, NEFH, HDAC5, CRYBA4, VAT1L, DEFB128, ADAM33, TMX4, ZFP36L1, MACROD2, MYZAP, DSTN, CDK10, GAS2L1, ST6GALNAC5, NLGN2, SIRPA, UQCR10, POLR2M, TC2N, COL9A3, STIM2, SNAI3, SHQ1, RNLS, CD68, LIME1

Column: pgen.1007001.s013.xlsx-S8_Table-Gene
Caption: contained point substitutions, insertions and/or deletions within the coding region of genes (Table 1, **S7 Table**)  Genes with mutations in extended MRA, GISTIC, and homozygous loss regions.Possible haploinsufficiency targets are identified as genes where there are at least three mutations and a normal allele retained.(XLSX)  Click here for additional data file
Genes (76): COL6A5, NBN, MYH2, BRWD1, KIF1A, LAMA5, IPO5, ASXL2, P4HA3, LRTM3, SLC26A2, HMCN1, RIMBP2, BTBD3, DNAH9, CFAP54, RASAL2, XIRP2, CACNA1E, TMPRSS2, IQCK, UNC93B1, KIAA1614, ZFHX4, HEATR6, FOXA1, CDKN1B, ATP10B, CERK, PLXND1, WDFY4, TPTE2, HEPHL1, THSD7B, KIF26B, SCN7A, PTEN, ZNF236, TCF12, AMBP, LRP1B, CDH4, FAT3, DOCK2, COL27A1, UIMC1, UGGT2, SCN4A, ADAMTS18, GALNT9, TRPA1, LMO7, TPTE, GRIA1, ARID4B, SLC34A2, UNC79, RNF17, CPEB4, PCDH17, PHYKPL, TRPC3, BLTP1, CEP295, BRINP2, TPCN2, NES, RYR2, NRG1, CACNA1H, SHANK2, MYO15A, NCKAP5, TP53, C17orf58, NALCN

Column: pgen.1007001.s021.xlsx-S20_Table-Gene
Caption: cancer by FISH [46]. Regions of inversions were also observed in GISTIC detected deletions (**S15 Table**)  Structural rearrangements in regions of deletion involving genes found to be in or close to GISTIC detected regions.(XLSX)  Click here for additional data file
Genes (324): ESD, RYBP, LPAR6, GRN, ITM2B, FBXO8, CEP44, GLRA3, FOXD1, CPB2, WDFY2, THRB, NAIP, RUNDC3A, MARVELD2, PCDH7, HTR1E, RCBTB2, TNPO1, CCDC122, CCDC125, VAX1, HTR2A, SERF1B, TMEM174, CDKN1B, TAF9, NXPH2, TNFSF12-TNFSF13, GABRR2, GIN1, MRPS27, PAM, EPHA7, PDE7A, SMIM2, FCHO2, TNFSF11, CBY2, HMGCR, SERP2, ADAM29, GTF2H2C, NGLY1, ZNF385D, GPALPP1, HTR3A, SPACA1, RIOK2, ZC3H13, GALNTL6, CD68, SLC4A1, KCNAB3, LRRC63, HSPA12A, DNAH2, DUSP16, PCDH8, GFM2, CCKAR, CDYL2, DYNLRB2, ORC3, OLFM4, SRSF12, MLNR, SUGT1, FGF11, TOP2B, GJA10, SLC25A30, GPS2, CACUL1, RNGTT, LRRC3B, PRR20E, KGD4, ITGA2B, ZBTB4, TMEM171, SORBS3, ATP7B, LACC1, TSC22D1, PRLHR, ANKDD1B, MED4, SENP3, TMEM95, PIWIL1, SAP30, GCNT4, LYRM2, ANKRD6, CD180, IQGAP2, TNFSF13, GABRR1, DNAJC5B, PPP3CC, ALG11, VEGFC, PRR20C, MACIR, COG3, SPEM1, BIN3, NUFIP1, AKAP11, MDN1, DHRS12, ENC1, SLCO4C1, PROK2, KDM6B, PRR20D, SNX14, SV2C, GTF2F2, SUCLA2, NSA2, GABARAP, PDZD8, ANKRD31, RIMBP2, CYB5D1, PNRC1, ZBTB16, TRIM13, FAM216B, GTF2H2, SPOPL, HNMT, ENO4, KPNA3, UTP14C, NEK5, FNDC3A, TPT1, MX1, PTCD2, ALOX15B, BORCS5, DGKH, EPSTI1, SYNCRIP, SOX15, CAB39L, SMN1, STX2, PM20D2, FAM169A, BDP1, TP53, ELP5, CNTROB, OCLN, MAP1B, TNK1, SMIM8, EIF4A1, YBX2, ZNF292, MAP3K7, AKIRIN2, PIK3R1, EFNB3, CCNB1, NEURL4, PRR20A, TMEM102, DNAJC15, RARB, HAND2, RAN, SHQ1, GXYLT2, HEXB, SLC18A2, UTP15, KCTD4, SHTN1, CARTPT, FAM174A, DLEU7, NLGN2, PRDX3, NAA38, PHF11, FZD2, CEP162, TMEM256, LCP1, HNRNPA1L2, RGS10, NKIRAS1, GJB7, HMGB2, CENPH, GPM6A, CLDN7, CDADC1, UBTF, EMX2, KCNRG, BACH2, PDLIM2, RNLS, SETDB2, VPS36, CHD3, CTDNEP1, SMN2, MPDU1, GALNT7, FZD10, POLK, SERPINE3, RCBTB1, EBPL, SPRYD7, POLR2A, CGA, NT5E, UBE2J1, CHRNB1, SAT2, ST8SIA4, AGA, PPIP5K2, CNR1, ZNF366, ENOX1, SHBG, ARHGEF28, STIM2, INTS6, NEK3, SERF1A, TMPRSS2, RARS2, SLCO6A1, SFXN4, WDR17, FAM204A, CCDC70, TBX18, SPEM2, CNMD, POC5, DENND10, RNASEH2B, KCTD11, ATP1B2, CKAP2, KLLN, RRAGD, CFAP206, PRR20B, TMEM88, BTF3, SLC30A5, ADGRD1, MCCC2, GOLGA6L6, CYSLTR2, FAM171A2, RGMB, SLC35G6, RAB11FIP2, C8orf58, FAM124A, SLC2A4, PHF23, NR1D2, OXSM, GUCY2D, ACAP1, LRCH1, RAD17, MAF, TNFSF12, ASB5, TBC1D19, GPR19, NANOS1, CHD1, RPL15, NUDT12, RUBCNL, HTR3B, KCNK18, THSD1, SPCS3, CERT1, NUDT15, ANKRA2, GPATCH8, SLC35A1, PTEN, CREBL2, SLC25A39, WRAP53, ERICH6B, UBE2E2, NEIL3, TRIM55, HPGD, EIF5A, TRAPPC1, UBE2E1, RB1, FXR2, EIF3A, SIAH3, ARL11, SCRG1, NEK10, SPATA4, GRK5, CDK7, C6orf163, CCAR2

Column: pgen.1007001.s023.docx-0-Gene_Region
Caption: 2; S2 Appendix. This is confirmed with the regions detected by GISTIC (13/31 regions; **S17 Table**)  Summary table of the GISTIC detected deletions that follow the Knudson hit model.(DOCX)  Click here for additional data file
Genes (15): KLLN, HTR3A, CEP162, CHD1, UBE2E2, RYBP, TBX18, ZBTB16, TP53, HNMT, SHQ1, ZNF385D, PTEN, EPHA7, RNLS

Column: pgen.1007001.s009.xlsx-S3_Table-Donor_Gene
Caption: samples has been previously investigated [16,17]. ETS gene status was inferred from WGS data (**S3 Table**)  ETS gene status.(XLSX)  Click here for additional data file
Genes (6): TMPRSS2, ERG, SLC45A3, ETV4, NDRG1, FOXP1

Column: pgen.1007001.s009.xlsx-S3_Table-Acceptor_Gene
Caption: samples has been previously investigated [16,17]. ETS gene status was inferred from WGS data (**S3 Table**)  ETS gene status.(XLSX)  Click here for additional data file
Genes (5): CANT1, TMPRSS2, ETV4, ERG, MX1

Column: pgen.1007001.s019.xlsx-S18_Table-Gene
Caption: of conserved sequence (>10%, S6 Table). Recurrent mutations were found in 20 conserved regions (**S13 Table**)  Mutations in conserved DNA sequences within the minimal regions of somatic copy number alteration.(XLSX)  Click here for additional data file
Genes (244): IQGAP3, KCNK13, JMJD1C, PHYKPL, STUB1, OXGR1, ZRANB3, RASAL2, PDE6A, VMP1, TBX4, SLC17A8, SLC25A3, JPH1, PRG4, ARGLU1, FLAD1, UNC79, CEP295, TPCN2, CSNK2A3, MPHOSPH6, PRKDC, RBFOX1, FCHSD2, LAMC1, KREMEN2, MYO18B, CYB561, MARF1, HSPA12B, R3HDM1, MPHOSPH8, ALDH1L2, GRM5, ZDHHC20, SCN4A, GPATCH8, FAT3, SLC26A2, ZC3H13, CFAP54, MAPK8IP3, KIAA1614, GRID2, EBF1, ARSI, MRTFB, NOX4, SYDE2, SNAP25, CACNA1E, SHISA9, VEZF1, BFSP2, BRINP2, TMCC1, THSD7B, C17orf58, IPO5, GSTP1, ADAM19, BFAR, A1CF, HEPHL1, DRAM1, PTEN, TFIP11, TMC7, TBC1D22A, TRIP11, ANKRD11, HEATR1, STMN2, SLC38A8, ARID4B, RYR2, PRCC, PTGR1, DVL2, ABCA3, RGS3, DOCK2, NALCN, IRS2, TRAPPC2L, PCSK2, SLC24A4, PRDM5, PAK5, PLXNA1, ELOB, ZP4, PPFIA1, CALB1, SLC34A2, FLRT2, TTC7B, PCED1A, P4HA3, CYFIP2, EP400, PKDREJ, CPEB4, SCN7A, FGF18, TDP1, RNF17, ADGRL2, RIC8B, KIF26B, TRIM49C, RAB11FIP3, LRRCC1, HTR2A, CDKN1B, ADGRD1, ALAD, MYO7A, CDK17, SEL1L3, COPG1, RIMBP2, HSBP1, CACNA1H, PPARA, TP53, ADAMTS18, ARHGEF2, DLGAP1, CHD3, TBC1D9B, NECAB2, TEX14, PLCB4, GAS6, BRWD1, ZNF512B, RBM12B, WWC1, ZNF236, LCT, PROKR2, TARBP1, NPHP3, EHF, BLTP3B, ACTN2, HMGB1, SMARCD2, CCDC88C, CMIP, RUNX1T1, PDGFRB, JPH3, NEURL1B, HEATR6, PSPC1, FABP12, TMEM245, LANCL2, TMC2, AKNA, SHANK2, NDST1, TENM4, TRPA1, FOXA1, SIRAL2, MLST8, IFT38, LRTOMT, UVRAG, MC1R, GARIN3, HS6ST3, ZCCHC14, DNAJC3, SVEP1, RAD54B, KCNG4, MIPOL1, KCNH6, XIRP2, GSE1, CADM4, DSP, UROC1, SLCO6A1, SFSWAP, BTBD3, DRD1, EPG5, ZNF292, CLPB, PLXNC1, ISM1, PANX1, ANKS1B, SDC2, NID1, GTF2H2C, C2CD3, GRIA1, CDH4, LATS2, ABCB11, LYPD3, ERO1B, NFATC1, TRPC3, TCF12, FLT3, UNC93B1, WDFY4, FLT4, CEP350, CA13, BLTP1, DOCK9, UGGT2, FAT2, GALNS, PLXND1, ADGRL4, HMCN1, CDH13, CADM1, INTS4, CERK, PYGO2, UTP20, RMND5B, TTC8, SALL3, TRIM32, CPNE4, NSD1, ZFHX4, ABCC4, AQP9, NEDD1, GALNT9, ADAMTS2
